Paper: PMC7216377
Source: Rummagene, which extracts columns of genes from supplementary tables. Genes are given as human symbols even where the study used another organism, and not in the table's order.

Column: 12881_2020_Article_1034.nxml--GENE
Caption: CGP identified multiple, recurrent GAs as illustrated in the tile plot (Fig. **2**)  Most common genomic alterationsFGFR4TP53ARID1AMSH3MLL3Other GA
Genes (5): ARID1A, FGFR4, KMT2C, MSH3, TP53
